Source: Rummagene, which extracts columns of genes from supplementary tables. Genes are given as human symbols even where the study used another organism, and not in the table's order.

Genes (740): OSBPL9, PLIN1, EBP, MED13L, TBL1XR1, NUDT19, THEM5, PLEKHA4, CYP2C19, PCYT1A, HSD17B3, CYP2E1, NR1H2, ARF1, CPNE6, PLA2G4A, PPT1, ACER3, PLA2G2E, CSNK2B, TIPE2, DGAT1, DBI, ECHS1, KPNB1, MED26, ARSB, ARV1, FA2H, CIDEA, HACD1, ARSJ, AKR1B15, SLCO1A2, MED10, PITPNB, TPTE, SLC10A2, SEC24A, MED13, MTMR7, OXCT1, PCCB, HSD11B1, CERK, IDI2, ACAT1, FIG4, TSPO, SPTSSB, ACSL6, PIK3R1, MTMR8, GSTM4, SMPD4, ABCD1, ACADL, VAC14, MED30, MTM1, ACOX3, LTC4S, PLEKHA6, PLA2G12A, MBOAT1, FABP6, PLA2G4B, PIK3R2, SPTLC3, PRKACG, CYP2C8, PPP1CC, PIAS4, PLD2, MBOAT2, ACAD11, HSD17B1, GNPAT, PHOSPHO1, PLEKHA2, ANKRD1, LRP2, CPT1A, MBTPS1, SMPD3, AGPAT3, MTMR1, PPARD, AACS, CYP2J2, ELOVL4, SLC27A5, PLA2G4D, CERS5, PIP5K1A, PRKAG2, OSBPL5, PLPP2, SUMO2, PLEKHA5, DGAT2L6, SLCO1B3, FABP4, OSBPL1A, FDX1, ELOVL1, ACSF2, MED8, UGT1A9, FABP7, FABP9, SLC27A3, PIP5K1B, PHYH, ACSM3, CPT2, PLD1, NFYB, ARSG, STS, PON3, ARSK, GGT5, MFSD2A, SLC10A1, CYP1A2, MED20, MOGAT3, PNPLA7, AKR1C2, CDIPT, NFYA, BMX, PCTP, RUFY1, MED23, AGT, NCOA3, FADS2, CHKA, GPD2, SCP2, PCYT1B, HACD2, SUMF2, CYP4F8, ARNT2, ALOX12, STARD10, NCOA2, HADHB, FABP3, AHR, TPTE2, FABP1, PIK3C2B, CDK8, NCOA1, PLD4, ESYT2, CYP2R1, POMC, PTGES2, PPARA, PI4KA, AWAT1, TECR, AKR1D1, MED17, EPHX2, ARF3, OSBPL10, LPCAT1, AGPAT4, PTGR2, PRKD3, ALDH3A2, PLA2G2D, GM2A, PTDSS2, PIP4K2A, ACOT2, CYP51A1, ALDH3B1, OSBP, PTPN13, ACBD4, SPTSSA, ACAT2, PPP1CA, PLB1, PPM1L, SPTLC1, CTSA, SIN3B, CYP17A1, AGPS, CYP11B2, PLAAT3, GGT1, ARSL, MTMR14, ACP6, PPP1CB, MLYCD, SEC24D, MED4, PTGDS, PIK3C3, ARSA, ACOT1, FAM120B, PIK3R4, MTMR4, NCOR1, TMEM86B, ACOT11, PLAAT4, INPP5D, MOGAT2, ALOXE3, TIAM2, NR1H3, VAPA, CYP4A11, MED31, CAV1, PI4K2A, ABCA1, GALC, CYP8B1, DEGS1, PLPP3, PLPP1, RXRA, SC5D, CYP4A22, GPD1, NEU3, DECR2, FADS1, ALB, GK3, B4GALNT1, LPCAT2, PTGS1, PTDSS1, TAFAZZIN, ELOVL2, CHAT, PIP4P1, PNPLA8, ACSL3, ACOX1, PITPNM1, CYP39A1, ELOVL5, ASAH1, FITM1, RAB14, CYP2C9, CYP11A1, SERPINA6, APOA1, DECR1, HSD17B13, ALPI, PLA2R1, INPP5J, ACSL5, MSMO1, ACSM6, SMARCD3, ESYT3, CRLS1, NEU2, GPAT2, PIP5K1C, PSAP, GDE1, LIPI, PLA2G4C, SELENOI, MID1IP1, CGA, ANGPTL4, PIK3CA, RAN, FAR2, PLA2G15, ACSF3, CDS1, PNPLA3, SLC44A2, GLB1, ABCC1, SBF2, TGS1, PLA1A, OXCT2, CBR4, MGLL, SLC27A1, CSNK2A2, STARD5, GDPD3, STARD3, SLC44A5, GLA, ACHE, ORMDL1, HSD17B2, MED16, PIK3CB, PTEN, BCHE, SLC25A1, MCAT, PRKAA2, SGMS2, FAR1, DPEP2, OSBPL2, PIK3CG, EP300, LBR, PGS1, HSD17B4, PMVK, MAPKAPK2, GPX2, ACSBG2, AGMO, GBA2, PLIN2, FDFT1, MTMR3, INSIG1, SPHK1, ALOX5AP, LCLAT1, CYP7B1, ABCC3, PLA2G4E, PON2, PITPNM2, SLC25A20, MED9, AGPAT5, PIK3R3, ACAD10, PTGES3, MVK, OSBPL8, SYNJ2, PI4KB, CYP4B1, ACACA, CPT1B, DPEP1, CREBBP, APOA5, ACOXL, HACD3, MORC2, CCNC, FABP2, PLA2G6, CDK19, LSS, CERS1, HSD3B1, LIPE, NSDHL, SRD5A3, SREBF1, RAB5A, PLIN3, CPNE3, THRSP, ME1, VDR, GLTP, LPIN3, MTMR12, SGPL1, MED28, HMGCLL1, AGPAT2, PIK3C2A, SPHK2, MTMR6, TECRL, PPARG, NPAS2, PRKD2, TM7SF2, SMPD2, MED14, LIPH, UBE2I, PNPLA2, MECR, GK2, MED6, SRD5A1, SULT2A1, GPX4, PPARGC1B, FAAH, MED19, CRAT, HILPDA, DHCR7, PISD, PIK3C2G, KDSR, MOGAT1, ETNPPL, AKR1B1, SAR1B, TBXAS1, GPS2, ENPP7, LGMN, SGPP2, PITPNM3, CERT1, NEU4, AKR1C3, MED18, ACAA2, ENPP6, GPAM, ACADVL, MMUT, CROT, ACOT13, FDX2, SEC24C, INPP5E, APOA2, SAMD8, CLOCK, CYP3A4, GBA1, HSD17B11, INPP5F, CPNE1, NR1D1, CEPT1, PLAAT1, PRKACB, SEC23A, FHL2, NUDT7, MED1, ALOX15B, SRD5A2, HMGCS2, MMAA, PTGS2, SYNJ1, HACL1, STARD3NL, SLC44A3, INPPL1, GDPD5, PLAAT2, HSD3B7, DPEP3, CDS2, TBL1X, DHRS7B, CHKB, PON1, PLD3, ALOX12B, PCCA, ARNT, PEX11A, OSBPL3, ALOX15, SBF1, ACBD6, FAAH2, ACBD7, UGCG, AGK, SIN3A, HSD3B2, HACD4, MED29, LPCAT3, ETNK1, HSD17B8, ACOT8, PRKD1, PNPLA6, CHD9, ELOVL6, MED12, VAPB, HMGCR, SLC44A1, ARSD, ARSI, MED24, RAB4A, MIGA2, STARD7, CERS4, INSIG2, PRXL2B, ABHD5, CYP24A1, PLA2G5, MVD, PRKAB2, PTGR1, ACAA1, SACM1L, PLA2G1B, ABHD4, DHCR24, ESRRA, ETNK2, PTPMT1, AMACR, MED21, MBOAT7, TXNRD1, GPD1L, PIK3CD, LTA4H, PNPLA5, MTF1, SGMS1, GPAT4, NEU1, ALOX5, SLC25A17, CYP7A1, FABP5, MED22, BMAL1, HMGCS1, GPX1, ABCB4, PIP4K2C, BDH2, ASAH2, PLD6, GGPS1, SCD, STAR, BAAT, TNFAIP8, OCRL, DDHD2, SUMF1, TNFRSF21, CYP46A1, ACOT4, HSD17B12, ACSL1, MIGA1, SREBF2, ECI2, PTGES, RXRB, AKR1C4, SLCO1B1, PLA2G2A, PLBD1, NDUFAB1, ACBD5, FASN, EHHADH, AHRR, HSD11B2, BDH1, CYP1B1, CYP4F11, NFYC, CYP4F3, HADHA, MED27, LPIN2, CARM1, PRKACA, MBTPS2, PIKFYVE, G0S2, PCYT2, CERS6, MED11, RORA, PLEKHA3, DDHD1, PLA2G2F, FDPS, CYP19A1, GK, ORMDL2, AKR1C1, DGAT2, LPIN1, CERS2, CPNE7, MCEE, ACER1, NR1H4, ARSH, HSD17B7, HEXA, HDAC3, PLPP6, HSD17B14, CYP11B1, CPTP, CBR1, THEM4, SP1, PPARGC1A, PIK3R5, DEGS2, SMPD1, CIDEC, HEXB, PECR, PPT2, CSNK1G2, ACSL4, NCOA6, PLA2G3, TSPOAP1, GLB1L, FITM2, OSBPL7, UGT8, ORMDL3, PTGIS, SPTLC2, CYP2D6, GRHL1, PI4K2B, STARD6, MED25, INPP4A, SCD5, HMGCL, ALDH3B2, MED15, ACOT7, ACADM, PLEKHA1, ACACB, ACLY, PLEKHA8, PLAAT5, LPGAT1, CYP21A2, HELZ2, MTMR2, ACER2, PEMT, ABCB11, ALAS1, CERS3, SGPP1, MTMR10, CYP27A1, HADH, TIPE3, SPNS2, CD36, ARSF, CYP4F2, GPAT3, IDI1, ACADS, STARD4, CYP27B1, ESYT1, CYP1A1, LHB, CYP4F22, SLC22A5, HTD2, INPP4B, GDPD1, NCOR2, GLIPR1, SEC24B, HPGDS, ELOVL3, PIP4K2B, SQLE, PIK3R6, PNPLA4, CYP2U1, CUBN, ACSS3, SCAP, NRF1, SLC44A4, INPP5K, ACOT6, ACSBG1, RGL1, MTMR9, GC, AGPAT1, GPCPD1, TIPE1, ACOT12, CHPT1, HAO2, ACOT9, PLA2G10, FABP12, SLC27A2, B3GALNT1, CSNK2A1, ACOX2, PLA2G4F, HPGD, FDXR, MED7, AWAT2, CH25H, LPCAT4, ABHD3, OLAH, OSBPL6, ECI1, ELOVL7, TRIB3, THRAP3
Column: medi-104-e42816-s002.xlsx-Supplementary_Table_2-Supplementary_Table_2_Lipid_metabolism-related_genes_obtained_from_the_Reactome_database

Genes (739): SCAP, ACOT1, ACSBG1, MTMR12, PLEKHA8, CDIPT, PLAAT1, MED12, GDE1, MTMR1, SLCO1B1, MED19, MTM1, LGMN, NUDT7, HILPDA, DGAT2, CPNE3, MED10, PIKFYVE, SPTSSA, HSD17B14, PTDSS1, ELOVL7, PEMT, HSD3B2, PON3, SRD5A2, ARSJ, MECR, OCRL, OLAH, INPPL1, PRKAA2, PRKAG2, PHOSPHO1, IDI1, FABP6, HACD1, LPCAT4, ACSL5, TIPE2, PIP4K2B, HSD17B4, AKR1C4, ME1, CPNE6, ELOVL2, SIN3B, NFYC, DPEP3, PLD3, TNFAIP8, PLA2G15, LIPE, DGAT1, HSD3B7, HSD17B2, AGMO, APOA5, SERPINA6, ENPP7, FITM1, CYP2R1, CYP4A11, SGMS2, PIK3C2A, AKR1C3, NDUFAB1, ACADS, INPP4A, CARM1, NCOR1, SLC10A1, PNPLA5, DDHD2, PITPNM2, PI4K2A, DHRS7B, AGPAT3, PLA1A, PLA2G4D, FITM2, SRD5A1, ACOT6, SGPP2, CRLS1, ANKRD1, HEXA, ACAD11, PIK3R3, CYP8B1, MED13, TIAM2, LHB, ABHD4, NPAS2, CBR4, ACSM6, ACOT7, PIK3CD, PIAS4, STARD10, PLA2G6, FA2H, GPD1L, MBTPS2, ACADM, ORMDL3, SUMF1, ACACB, ACOT9, LPGAT1, SLC22A5, ORMDL1, OSBPL8, HSD17B3, PPP1CC, MED22, CHKA, FAAH2, CERK, SGPP1, CYP4F3, PNPLA4, CSNK2A2, OSBP, FHL2, ACAD10, CYP21A2, PIP5K1B, CYP4A22, LPIN2, ACAT1, ACAA1, BMAL1, CH25H, CPT1A, LTA4H, ETNPPL, PLD1, GLB1L, CD36, CYP27B1, PTGS2, ACOX1, PLBD1, PNPLA7, PTPN13, TIPE3, CREBBP, DEGS1, PIP5K1C, PLA2G12A, GLIPR1, MED27, INPP5J, CYP3A4, HSD11B1, ACSF2, TECRL, ARV1, CHPT1, CERS1, PIK3C3, OSBPL3, SLCO1A2, VAC14, LPIN3, ETNK2, PCTP, ARNT, MIGA1, CLOCK, SPNS2, SUMF2, GPD1, TNFRSF21, OXCT2, CYP2D6, CPT2, STARD7, HMGCS2, PTGDS, ACOT11, MED21, MED14, ACOT12, FAM120B, PLPP3, DPEP2, ACADL, PIP4K2C, GPX2, CYP39A1, ACOT13, ACHE, CYP7B1, CYP2C19, ACSL3, PMVK, LPCAT1, DDHD1, CERS2, PLD4, PLA2G4A, HADH, PITPNM3, PRKACG, MED9, PRKAB2, OSBPL5, OSBPL10, GPS2, PITPNB, PCYT1B, PLEKHA2, CRAT, SREBF2, PPT1, ARSF, MIGA2, PLA2G4B, MED11, TBL1XR1, ACBD6, HMGCLL1, FADS1, PSAP, GLA, PLA2G3, MED30, FDX1, CEPT1, CIDEA, MED16, ALOX12, PLD6, DEGS2, PLEKHA1, ACSF3, GALC, LPIN1, PPARGC1A, CBR1, SUMO2, PTGR2, SEC23A, PLEKHA6, SULT2A1, PLA2G1B, ABCC3, HACL1, PIK3C2B, CCNC, PI4KA, STARD4, CTSA, ALPI, MOGAT3, MED24, EP300, MMUT, SPTLC1, ACBD5, PIK3CG, HTD2, SMPD2, ACSM3, VDR, BAAT, DBI, AHRR, TGS1, CAV1, CYP2C8, PLB1, PLA2G2A, PLPP6, PPT2, INPP5K, GDPD5, GGT5, CPT1B, PHYH, ESYT3, MED23, AWAT1, MTMR6, SACM1L, OSBPL2, ACER1, CYP1A1, INPP4B, HSD17B13, ASAH1, TECR, ACLY, BDH1, AGPAT2, SLC44A4, ACOT8, AGT, UBE2I, CIDEC, HSD3B1, BDH2, ENPP6, FAR2, SLC27A5, DGAT2L6, ALAS1, MAPKAPK2, ACOXL, HSD17B11, PIP4P1, INSIG1, ARF1, PNPLA2, MOGAT2, TSPO, ECI2, PTDSS2, PLEKHA4, AGPS, GBA2, ACER3, ESRRA, FABP12, ACOT2, MTMR2, SQLE, SLC25A17, AKR1D1, LBR, ACOX2, CGA, PPARA, MTMR8, CYP7A1, SBF1, CHD9, ABCB11, ACSL1, SMARCD3, AKR1C2, SPTLC3, GK3, MED8, PIK3R1, CYP4F11, PLIN1, CYP4F22, SLC27A2, FDXR, CYP4F8, ABCD1, MBOAT1, ALDH3B2, ACBD4, PLAAT5, MED20, CYP24A1, NEU1, CYP4F2, ARSL, AHR, SCP2, STARD3, CPNE7, CYP11B1, NSDHL, NEU3, ETNK1, NCOA6, ALDH3B1, NR1H3, STS, DHCR7, PECR, HMGCS1, ACSS3, PLEKHA3, HPGDS, MBOAT2, RAB14, NCOR2, SP1, HSD17B7, AKR1B1, GLTP, CYP19A1, ABCA1, SYNJ1, PPARD, MOGAT1, PIK3R5, NUDT19, HSD17B1, TBXAS1, ACSBG2, GK2, INPP5F, RUFY1, CERT1, LSS, APOA1, TIPE1, RAB5A, SLC25A1, PLAAT3, PLA2G5, SLC27A1, THRAP3, PCCB, ARNT2, LPCAT3, UGT1A9, OSBPL1A, ARSK, PLIN3, FABP3, CYP51A1, G0S2, AGPAT4, MCAT, MED6, AGPAT5, CYP27A1, ELOVL6, HACD3, MTF1, SMPD1, TXNRD1, GPX1, NFYB, GGT1, AMACR, ARSD, ABHD3, HEXB, ACP6, IDI2, PEX11A, GK, FIG4, ASAH2, ACSL4, INPP5E, CUBN, KDSR, SLCO1B3, MORC2, TBL1X, PLAAT4, CYP2J2, MED1, FDFT1, ALOX12B, ARSA, HPGD, MED31, CYP1A2, PIP5K1A, THRSP, PPM1L, ELOVL5, ABCC1, RXRB, VAPA, ALOX5AP, CERS4, MBTPS1, PLEKHA5, PRKD1, CYP4B1, PLA2G2E, GPAT4, MED25, MTMR10, SLC10A2, ELOVL3, INPP5D, ACOX3, PITPNM1, MCEE, HACD4, LIPH, MED26, SPTLC2, PTGES3, TRIB3, MED15, CYP1B1, PCCA, PRKD2, HACD2, FABP7, CHKB, NR1D1, PI4KB, GNPAT, SGMS1, MSMO1, ESYT1, SLC44A2, SLC44A5, ALOXE3, OXCT1, SPHK2, PTEN, ACBD7, GPX4, OSBPL7, HMGCL, CYP11B2, AKR1B15, SYNJ2, ALOX15B, CSNK2A1, ACSL6, MED28, MVK, MID1IP1, HDAC3, ARSB, GC, GBA1, PIK3CA, SRD5A3, MED17, DPEP1, LCLAT1, CERS3, MTMR3, FASN, SCD5, SLC25A20, PTGES, ACAT2, MVD, CYP2E1, SLC44A3, CYP46A1, PLD2, EHHADH, TMEM86B, BCHE, INSIG2, SMPD3, CYP17A1, RGL1, PRXL2B, MED13L, GLB1, HSD11B2, MED18, CDS2, TM7SF2, CYP2U1, GPCPD1, RXRA, PLA2G4E, SMPD4, STARD3NL, UGCG, NCOA1, TPTE, PCYT2, SREBF1, PLA2G4C, CERS5, CYP2C9, SBF2, TPTE2, ALB, PI4K2B, ELOVL1, FADS2, ECI1, SLC27A3, KPNB1, PPP1CA, PON2, FABP4, PIK3R6, EBP, ARSG, MGLL, PIK3R4, MED29, GSTM4, AGK, MED7, ARSI, NCOA2, ORMDL2, LIPI, CPTP, ESYT2, SAR1B, CDK19, HADHA, RAB4A, GPAM, FDPS, UGT8, APOA2, SIN3A, PLA2G4F, RORA, PIK3R2, PISD, ACOT4, GM2A, DECR1, STARD6, PLAAT2, SGPL1, HMGCR, PTPMT1, CPNE1, NEU4, PLA2G2F, PGS1, DECR2, ECHS1, ABCB4, HAO2, MLYCD, LTC4S, PPARG, ALOX15, PLA2G10, PNPLA3, GPAT3, STAR, FABP9, LPCAT2, MTMR7, FABP5, GPD2, SPTSSB, OSBPL6, SEC24D, PTGIS, NR1H4, ALOX5, SEC24B, PIK3C2G, ACADVL, NEU2, AACS, ALDH3A2, OSBPL9, PTGR1, NCOA3, PIK3CB, CHAT, CYP11A1, FAAH, STARD5, MTMR14, HSD17B12, HSD17B8, ABHD5, CDS1, PTGES2, PNPLA8, SEC24A, LRP2, SAMD8, GGPS1, AKR1C1, SCD, RAN, BMX, PLPP1, MBOAT7, ARSH, PLPP2, MMAA, SC5D, PRKACA, MTMR4, FAR1, VAPB, AGPAT1, SELENOI, PON1, THEM5, ACAA2, PNPLA6, FDX2, TSPOAP1, HELZ2, SEC24C, ANGPTL4, CERS6, PIP4K2A, SLC44A1, GDPD3, AWAT2, PPARGC1B, SPHK1, CDK8, CSNK2B, PCYT1A, ACER2, PLA2R1, PRKACB, B3GALNT1, ACACA, MTMR9, FABP1, PRKD3, MED4, POMC, MFSD2A, B4GALNT1, ELOVL4, NR1H2, NRF1, GPAT2, PTGS1, PLIN2, NFYA, PLA2G2D, GDPD1, HADHB, EPHX2, THEM4, FABP2, DHCR24, CROT, CSNK1G2, PPP1CB, GRHL1, ARF3
Column: medi-104-e42816-s002.xlsx-Supplementary_Table_2-Unnamed_1

Genes (1263): HBB, ISG15, RHBDF2, TSNAX, XKR4, TNFRSF1B, CLK4, WFDC13, SEMA4A, ARHGAP30, FMOD, SOCS3, VSIR, FSD2, SGF29, HGD, NOS2, COXFA4L2, GZMA, ARMCX3, BTN1A1, TNK1, PEG3, SYCP2L, SLC16A1, CYP1B1, SASH3, A1BG, RAC2, SALL2, SDC2, PHF19, S100A4, CPB2, GINM1, SDF2L1, PYCR3, EIF4EBP1, KIR2DS5, H4C1, UPP1, FXYD5, NOP53, C17orf75, RHBDD3, DEFB114, C2CD5, OR2K2, SOX21, ATOSA, PLEK, CERT1, JUN, SMAD9, PACSIN3, KDM5D, CELF6, CTF1, PNRC2, ZNF324, NYNRIN, MUC16, THEM4, SIAH3, SECISBP2L, MUC15, CCNG2, PRAF2, RDH5, MGMT, LRP3, RSPH1, CNTNAP5, PAFAH1B3, EXOSC4, MFAP4, SLAIN1, RBM39, EMD, SLC39A14, JAK1, EGR3, OR2B3, ARHGAP12, SMIM1, SLC33A2, RHOBTB1, ACTL10, KAT2B, NRXN2, EFHD2, ZC3H11D, LFNG, GCK, GABARAPL1, CEP44, BTAF1, CCDC28B, LINGO1, SDSL, PSTPIP1, ATP1A1, SH3BP5, MYH10, SACK1G, TSSK2, SULT2A1, TAGLN, MASTL, PLEKHF1, PLA2G4D, PM20D1, AASS, LST1, HERPUD2, THOC6, MPZL2, RTN4R, FAM110C, KCNAB2, PRSS12, SYBU, NR2C2AP, PAM, PDLIM4, SPINK2, ANKRD30A, PREX1, NKD2, CD7, GSG1L, INTS2, KIF3B, NDP, CD320, DRAM1, PLA2G7, CLEC11A, HIGD1B, CEP192, GGT5, SNTA1, RHOD, TIGD2, GCLM, SPTA1, GBGT1, TMEM119, DUSP15, RAD21, GABRA6, ZNF579, MCC, BATF3, LRRC8E, IFRD2, ADAP1, OR1G1, OR52A1, KIF1C, PRRX2, AQP9, CFAP119, FAM13B, RHOBTB3, PIM2, SIGMAR1, SMARCD3, NTNG2, MINDY2, BPIFC, NMB, RIPPLY3, POLD1, GZMH, KIR3DS1, KLHL2, ALDH6A1, MAFG, SPDEF, IVNS1ABP, KLHL11, ANK3, BLOC1S6, MPHOSPH10, ZNF23, PAXX, SLC39A6, PKHD1L1, TSPAN13, PLTP, SELPLG, LGR5, OR2C1, IFI44L, IL10RA, RPS11, TMEM87B, MTR, GAMT, S100A8, METTL1, SLC26A2, EHMT1, USH1G, PIGN, HSP90B1, DTX1, SPACA7, C3orf18, LSM10, MFAP5, RASL12, PUSL1, CCDC106, GARIN5A, CENPV, DDX60, EFCAB7, CHMP6, MMUT, SMYD5, MYO6, GLRX, B9D1, UBTD1, NPPA, PAPOLA, YIPF5, EXOSC5, KLF16, FOXC1, UNC79, ZBED2, CNTN3, ATP1B2, RNF39, DLG4, SOX9, NR1I3, PLEKHA4, KLK6, MLNR, IL2RB, HSPB2, AURKB, GLIS2, BBS2, ABCD2, KIR2DL1, BAX, LNX2, HAO1, ADK, ZFP36, CCM2, RBM25, ZKSCAN1, EZR, ALKBH4, ATP6V1C2, INAVA, AOC1, SPPL2A, CCDC71, SAMD13, TNNC1, THUMPD1, BCAR1, ZNF600, SCGB3A1, DUOXA1, IL34, IMPA2, PRLR, WBP2NL, NR4A1, CFAP73, DNAAF4, DOC2A, CRISP3, TESK1, ZSCAN10, OSR1, RORB, KRTAP4-4, MAFF, SLC12A8, PLIN3, MIB1, ARHGAP9, MYL9, LY6E, LAMP2, PWWP3B, PIMREG, SERPINA5, TESC, CLEC10A, C2, SAXO6, ELP3, AGPAT2, HLA-DOB, MYBL2, ACAP1, UQCC3, WDFY1, CWH43, PDCL2, TLR4, SLC27A3, TERF1, B9D2, SLC38A2, GLIPR2, TTC29, KLK10, APBB1, CXorf58, M6PR, MATK, DOK2, PHYH, DECR2, MAP1LC3B2, KRT23, PDLIM7, PDGFA, GNLY, KCNS3, STX18, SEMA3F, SLC26A6, PLK2, RLN1, LAMP5, TIMM50, ZNF25, ETFDH, ESCO1, FSTL3, BANF1, IL2RG, KIR2DS2, EBAG9, NCF4, GAS2L2, P2RY6, STAG2, WASF2, MYO1F, HNRNPA3, FGD1, GALK1, FAM216B, FGD4, EBI3, IFI27L2, SDHAF1, CCDC102A, TMEM255B, ELF1, CLCN3, TEDDM1, TXNDC16, TRAPPC6B, TBKBP1, PLP2, CREG1, USHBP1, NLK, IFI16, TMEM235, GPAT2, ZNF680, PLK1, DHRS3, RBMXL1, THY1, TNFRSF4, CD74, PSMB10, EFNA4, SHROOM3, PRF1, SPRED3, TNFRSF21, SBK1, LIMS2, OLFM4, SUV39H1, GZMB, KIR2DS3, HTRA3, RAPH1, RBL2, HMOX1, NUDT1, TMED6, MRM1, CCR4, PNISR, PLOD2, BAG5, PLPPR4, AGR3, KIR2DL4, SNTN, GALR2, RAB33A, ATP1B1, LOC730098, PTPRCAP, WFDC10B, MAP3K4, SELENON, PTCHD4, STX10, SLC4A2, SGMS1, PPP1R36, EIF5A, KCNV2, CEP70, FMNL1, RCN3, PARVG, CASTOR1, APOO, MOSPD3, DCAF4L1, ABCB11, OPRPN, RARRES2, CTSW, MAGEA6, FOXJ1, TAS2R40, FGF18, VSTM2L, SLC37A3, PCBP3, ARAP1, GRHL3, GOLGA5, CRX, SNRNP200, CORO2A, NOTUM, EGR1, NT5C, IL32, NT5C2, PRXL2A, SUSD4, CABLES2, ARFIP1, MAJIN, CDC42EP2, NEK3, PSKH1, ADAP2, GNGT2, GPR158, CCDC24, ITGB7, RGS19, NUDT18, POLD4, FCGR1A, ERMN, IQCC, ATP12A, SERINC5, SIPA1L2, FAM167B, DIO1, EOGT, LRP11, TREM2, GLUD1, GGCT, ARAF, GPAM, PIBF1, GPR162, PTDSS2, ABCG1, ANKRD2, PPARG, LILRB3, VPS37D, TMEM51, OR7A5, ANG, VPS35, PF4, HSD17B14, PPM1B, MZB1, PRR5, BNIP3L, IER5L, CCDC3, LY75, SLC25A23, ADIPOR2, ZNF574, MAP4K2, RPS6KC1, C1QB, GALNT7, ARHGAP21, SPATC1L, TMEM59L, CAPSL, PEAR1, DMKN, ACSL3, RASAL3, CLMB, SULT1C2, PRXL2B, TFPI2, HNRNPU, CCDC146, SCGB1D2, SOX18, OMA1, PYGL, ARHGAP42, RADIL, GNB1L, RASD1, FXYD4, KRTAP4-12, BCL7C, MAPK7, TOGARAM1, PPP1R15A, PCOLCE, ARL6IP5, ITGA7, TAAR2, BIRC6, BCKDHB, SPAG1, NNMT, SYNGR3, UGT8, GSDMD, TMCC3, FPGT, RCN2, STK39, IGSF5, PRKX, FKBP5, TARBP2, UCN2, MSANTD2, ABCA5, HYI, RAB43, CCL4, ZNF385A, SLC47A1, MALL, TMEM144, REEP2, BTC, CCDC184, IER2, ALOX5AP, COBL, FKBPL, DSG2, F10, BGN, POC1B, ADAM8, TPSAB1, MTTP, AIF1, PNMA6A, TEAD4, SURF2, UFSP1, ALDH3B2, ARL14, PDZD4, TIGD5, WNT7B, STXBP5, TUNAR, IER3, CALHM2, PTP4A3, GPBAR1, FOS, OCIAD2, ACP3, ERMAP, LCK, C1orf159, HABP2, RPLP2, KIR2DL2, FERMT3, PRMT2IP, CYP27A1, EXOC1, DUSP1, SPIN1, ARRB2, HPS5, CATSPERZ, GNA15, BTBD3, HSD17B1, TRMT2A, UGT2B28, NLE1, LYL1, LAT2, CARD11, ZFPM1, PHLDA3, SLC2A6, GRWD1, NRROS, FOSB, LIMA1, DDX17, EPCAM, TTPA, PLAGL1, NFKBIL1, STK32B, HACD3, IQCF3, SLC29A3, RSPH9, H4C9, SACK1D, CFAP263, ENPP1, CIRBP, UBE4A, OR10A5, CD3D, MTFP1, KIAA0232, ASPHD1, MCRIP2, FAM13A, GSX2, HOXC9, PPM1J, LGI4, NMRK1, ASF1B, KLRB1, IL4I1, IGSF8, AQP1, PLEKHO2, WSB1, PRAME, CRABP2, ZNF461, MRC2, MAP2K6, GAS1, LIF, DIO3, DLGAP2, H3C3, PLVAP, CTBS, ZBTB8A, NEMF, CES4A, SRM, ARFGEF1, ANO3, NAALADL1, FXYD6, GAS2L1, TICAM1, CCDC54, CCN1, ZNF304, E2F6, METTL27, SF3B1, COTL1, PPP1R18, GADD45B, PLPP7, KCTD3, PYCARD, COL26A1, KANK3, MAP4K5, PAN2, RAD54B, PPIG, ACOT7, CCL2, FCRLB, TRMT13, RAVER1, NRXN3, GAL3ST1, MED24, STING1, ZNF581, SIGLECL1, ALCAM, JUNB, EFNB3, GPRC5C, C1QTNF12, SPI1, NEURL2, S100A9, ERMP1, PEX10, S1PR4, PDCD2L, CLCC1, AMD1, TPTE, FCER1G, HEY1, CSF1R, C2orf81, OSBPL9, OTUD6B, FUOM, CTSO, MIIP, OIT3, RP1L1, ACKR1, FABP2, FEM1C, ADM5, C1orf116, SGCZ, KIR2DS1, CYP2J2, AKR1C3, TTC14, KCNK5, ERI3, ELOF1, KTN1, GNAI1, FZD6, CTAGE1, CD52, DHRS13, C16orf54, SLC22A31, CDCA3, SLC25A48, MORC4, CDC42EP5, GALNT11, SHPK, PIR, ANGPTL2, ZNF703, LAG3, ARID5A, TRAPPC8, RELB, TMEM178A, THEMIS2, TVP23A, SERINC1, SHISA4, LY86, SRGAP2C, KIR2DL3, FAM43B, SNX29, NACAD, BLOC1S3, FOXM1, UHRF2, ENPP5, FCN3, FOXS1, ZNF662, ZNRD2, SNPH, GLIS3, SH3BP1, CPTP, SCN1B, PSRC1, PRPF39, TTC8, F3, PRG3, USP53, SYNC, LRBA, LSP1, EHHADH, ZNF683, LDHAL6B, MAL2, RNASE1, FANCE, MON1A, TYROBP, MADCAM1, REM1, ERRFI1, MMP26, ORMDL1, ACSL5, KIF26A, HCST, H2BC17, OGT, MIA, RPP25, EPOP, SLITRK3, HCFC1R1, HMGCR, HEYL, ATAD3C, ITGB2, HAMP, ZNF205, SLCO6A1, PRR3, TFF3, TRAPPC5, LTB, SH2B2, RBBP8NL, SIX6, TK1, NCEH1, FNBP1L, ACD, SLC15A3, TMEM176A, ELFN1, JMJD8, ANXA3, DNPH1, PLS3, PRICKLE2, HES1, OXCT1, ADIPOQ, C1QA, APBA2, PEPD, BMP10, PORCN, ELOVL7, ZSWIM9, IQGAP1, INKA1, KMT2E, EDEM3, CIPC, ARHGDIB, DHX29, AMPD2, TMEM92, IFNA21, IL17C, GABRB1, PLA2G4A, HSD3B7, PLA2G15, TLE2, SAT1, G6PC3, TLR1, VTCN1, NTN4, ZNF630, ETV2, IFNGR1, GNL2, LTC4S, CMTR2, NRARP, LRFN3, ZC3H7A, GPR52, VLDLR, DNAI3, MMEL1, USP9Y, FAM47A, SKIC3, DLL4, SCARB2, PTER, PIK3CD, RHOG, MBOAT1, ECSIT, ALG3, NAT2, HMCN1, BAZ2B, GPR146, RBBP5, MPPED2, SH3GL1, TYMP, TXNIP, ZNF140, USP29, KLHL26, CAMTA2, SARS2, SLC35A3, ONECUT1, IFFO2, SLC5A6, CIDEB, PRRC1, SERPINE1, LPIN2, SUDS3, BCAT1, NFAM1, PLA2G2F, LMTK1, TOPORS, MRGPRF, CEP126, SLC19A2, ABCC3, TMCO2, TBC1D10C, ARCN1, LMCD1, NVL, WIPI1, MFSD6, TUSC2, LRRC1, INTU, RUSC2, ABI3, MRPL4, PAM16, RAB3A, HCK, RITA1, CPT1C, SLC46A2, LAPTM5, C1QC, RASL10B, ITGA6, C7orf57, UBE2C, PSMB9, TMEM88, GJA4, DLK2, NKG7, CRYBG3, EHF, CD14, SIPA1, INSM1, ANKRD12, ENTPD3, TNFRSF18, DNAI7, NAA35, ARHGAP45, IL7, LDHAL6A, SNAI1, DUSP23, PRR19, ST3GAL6, TPD52L1, MDFI, DLG5, BCL9L, EQTN, SMTNL2, SLC38A5, NUS1, DCTPP1, TSLIG3C, ZAP70, GYS2, SNX30, ASAP2, TLE3, SCGB2A1, DSC2, ENPP4, PHKB, DEFA5, PDZD8, SLC15A2, CADM4, NRM, EIF3A, SSC4D, NXT1, SFN, ARID4A, PDIK1L, LIG1, GPR61, TRPM6, DEFB123, KLK11, ZNF219, GPRC6A, NEURL1B, RRAGD, PINLYP, PTGR2, BST2, YWHAB, SNRPN, FHL3, SERTAD3, SLC1A5, POGLUT3, MAP4K3, PRSS53, PCCA, TFCP2L1, HES6, PCDHGC4, NINJ1, PPIP5K2, SECISBP2, ZNF865, MSH4, ADA, PAFAH1B1, SCGB2A2, EMP3, TOX3, MOS, AFMID, PPM1H, ZNF165, EGFL7, MIGA1, MFSD2A, LYPLA1, TBR1, ITGA5, EVI2A, CLDN5, MBLAC1, PIAS4, HOGA1, EEF2KMT, BATF2, DUOX1, MGME1, CTNNA2, S100A3, ITGAM, SLC16A6, TMTC2, RANBP2, TMEM158, DCPS, SMO, MC1R, ITGB8, CARM1, TGFB1, ACAD8, TLR3, TGFBI, ADAMTS5, CASP14, GBP3, APOD, FREM2, SCRN1, BIRC3, SORCS1, NRGN, PHETA1, MRFAP1L1, PTN, OR5P2, IMP4, STXBP6, METRNL, IGSF11, TMEM26, CCDC86, INAFM1, IHH, CYS1, UPF2, MAST3, ANAPC4, B4GALT4, DEF6, STEAP4, FRRS1, SHISA3, ARSL, CD37, HAS2, TMEM17, SLCO2B1, GZMK, EEFSEC, TAS2R13, SLC30A10, SIK1, TMEM260, CORO7, SULT1E1, ESRP1, DHCR7, SLU7, EMILIN1, TRIB3, RUNX3, RAB27B, HYDIN, TLCD4, MEGF10, FAM169A, CHMP4C, MRTO4, TLX3, MOGAT1, KLK8, BATF, CBLB, NOSIP, SHMT2, COQ8B, RHOF, LRIF1, SSC5D, ENPP3, RDH12, FOLR2, TMC6, RNASE11, CNN1, GPR15LG, RPS6KA5, MOB1B, CAVIN3, C11orf96, SNX9, PPP1R16B, CCDC68, PLEKHG1, TMEM154, ARHGEF19, MAP7, MUC8, CCN5, LPAR3, NRSN2, TENT5B, FBXL19, RNASE6, ARFGAP3, FPR1, ZNF500, REXO1, PLPP6, LRRC61, LRG1, SPINK1, FGD3, PILRA, STX19, TTYH3, GPRASP1, CLCF1, KRTAP4-9, FGF13, TEX36, TLR5, CASTOR2, CALR3, AURKC, NHERF2, GPC1, CYP26A1, TAF1D, HRC, ZNF628, PDP1, IMPDH1, APPL1, AKR1C4, RELT, PPP1R14B, IL33, MAD2L2, CORO1A, SORD, OLIG1, SPESP1, HAAO, PCYOX1, GDA, VSIG4, CDC42EP1, CTR9, NLRP11, PARD6A, CRISP2, AOC3, CLGN, TERB2, CLK1, GALNT17, NME7, PDLIM2, SLC7A5, DACT3, GPSM3, ETHE1, STEAP2, HSPBP1, HYAL2, KCNF1, PLEKHF2, PLAU, CXCL16, INO80B, TTYH2, GAB4, POLI, CCDC186, CCDC9, UXS1, TMEM196, FLNC, MMRN1
Column: medi-104-e42816-s003.xlsx-Supplementary_Table_3-Supplementary_Table_3_List_of_1525_DEGs_between_women_with_endometriosis_and_normal_controls

Genes (58): PIK3CD, PCCA, PTDSS2, TNFRSF21, HSD17B1, FABP2, THEM4, GPAM, MOGAT1, OXCT1, MED24, PTGR2, PPARG, PLEKHA4, AKR1C4, TPTE, LTC4S, HSD3B7, AGPAT2, EHHADH, DHCR7, SGMS1, GGT5, ALOX5AP, OSBPL9, SULT2A1, MFSD2A, LPIN2, SMARCD3, UGT8, HSD17B14, CYP1B1, ABCC3, CPTP, HMGCR, PHYH, PLA2G4D, CYP2J2, AKR1C3, PIAS4, ORMDL1, PLA2G15, ALDH3B2, ABCB11, CARM1, DECR2, MBOAT1, CYP27A1, ACSL3, ELOVL7, PLA2G2F, GPAT2, ACOT7, PLA2G4A, SLC27A3, ACSL5, TRIB3, PLIN3
Column: medi-104-e42816-s004.xlsx-Supplementary_Table_4-Supplementary_Table_4_Expression_profiles_of_58_lipid_metabolism-related_DEGs_identified_from_DEGs_and_LMRGs

Genes (45): PLIN3, SMARCD3, GGT5, THEM4, PLA2G4D, SULT2A1, PPARG, PHYH, TNFRSF21, MED24, HSD3B7, MBOAT1, ABCC3, TRIB3, HSD17B1, FABP2, PCCA, MOGAT1, CYP1B1, AKR1C4, PLA2G4A, LPIN2, ABCB11, OXCT1, HMGCR, GPAT2, CARM1, ACSL3, AGPAT2, LTC4S, PTDSS2, CYP2J2, DHCR7, HSD17B14, PLA2G2F, AKR1C3, ACSL5, DECR2, ACOT7, PLA2G15, CYP27A1, ALOX5AP, GPAM, SLC27A3, EHHADH
Column: medi-104-e42816-s007.xlsx-Supplementary_Table_7-Unnamed_1

Paper: PMC12173326
